Source: Rummagene, which extracts columns of genes from supplementary tables. Genes are given as human symbols even where the study used another organism, and not in the table's order.

Genes (7): ABL1 ALOX5 AURKA EGFR ERBB2 ERBB3 MAP2K7
Column: 41598_2025_Article_1418.nxml-Table_4-Unnamed_1

Genes (16): ABL1 ALK ALOX5 BRAF EGFR ERBB2 ERBB3 ERBB4 FYN KDR MAP2K2 MAP2K7 SCN9A SRC TTK TXK
Column: 41598_2025_Article_1418.nxml-Table_4-Gene_prediction

Genes (20): ALOX12 BCR BRAF CDK6 CHEK1 CHRM5 DDR1 EGFR EML4 ERBB2 ERBB3 ESR1 INCENP MAP2K2 PIK3CA PIK3CB ROS1 TP53 TSHR TXK
Column: 41598_2025_Article_1418.nxml-Table_4-Unnamed_3

Genes (23): ABL1 ALK BCR BRAF CDC25C CDK4 CDK6 CEP72 EGFR ERBB2 ERBB4 EREG ESR1 FGFR2 FYN KRAS MAP2K7 MAPK1 PPFIBP2 PTGS2 RET ROS1 SRC
Column: 41598_2025_Article_1418.nxml-Table_4-Unnamed_4

Genes (21): ALK AURKC BTK CDK4 DRD4 EGFR ERBB3 ESR1 FGFR2 FLT4 KIT KRAS MAP2K1 MET PDGFRA PIK3R1 PLK1 RAF1 ROS1 TOP2A VEGFA
Column: 41598_2025_Article_1418.nxml-Table_4-Unnamed_5

Genes (20): ALK AURKB CDK4 CTLA4 EGFR GRM3 HSP90AA1 IGF1R KRAS MAP2K1 MAPK1 NR4A1 PDGFRA PDGFRB PIK3CA PTGS1 ROS1 RUNX1 TXK WEE1
Column: 41598_2025_Article_1418.nxml-Table_4-Unnamed_6

Genes (23): ALK ALOX15B AR CD274 CDK2 CDK4 CDK6 EML4 FLT3 FYN GRIN2B KIT MAPK3 MET NRAS PGR PIK3R1 PLXNA1 PTTG1 RAF1 STAT3 TERT VEGFA
Column: 41598_2025_Article_1418.nxml-Table_4-Unnamed_7

Genes (21): BRAF CASP3 CDK4 CHRNA7 EFNA4 ERBB2 EREG FLT3 IGF1R KIT KRAS MAP2K1 MAPK1 MDM2 MET MT-CO2 NEK6 NRAS PIK3CD ROS1 TXK
Column: 41598_2025_Article_1418.nxml-Table_4-Unnamed_8

Genes (24): AKAP6 BRAF BRD4 BTK CD274 CDK6 ERBB2 ERBB4 EREG FGFR2 FLT1 GRIN2A HCK JAK2 KDM5A KDR LY6G6D MAP2K1 MAPK1 MET NRAS PIK3CA PTGES TOP2A
Column: 41598_2025_Article_1418.nxml-Table_4-Unnamed_9

Genes (26): AXL BCR CDH10 CDK6 CENPE COMT EPHA3 ERBB2 FGFR4 GRM3 GSK3A KIF20A KIT KRAS MAP2K1 MAP2K7 MAPK1 MAPK3 NRAS PDE10A PGR PIK3CA PTEN PTK2 ROS1 TXK
Column: 41598_2025_Article_1418.nxml-Table_4-Unnamed_10

Paper: PMC12086191
